Paper: PMC9138110
Gene lists read by software from the paper's tables and supplementary files (Rummagene). Names were converted to human gene symbols, whatever the organism studied; row order is not kept.

Column: animals-12-01240.nxml--Gene_Name
Caption: all the genes including the target genes and three housekeeping genes are presented in **Table 1**  The primer sequences of target genes and housekeeping genes used in this studyGATMReverseGNMTKRASMAT1ACAV3MYOZ2MUSKSMTNMAP2K6ALG6MTHFD2CD36APPAGO2ACAT2DLL1WIPI1ASNSSRCEIF2AK318SGAPDHRPS7
Genes (22): ACAT2 AGO2 ALG6 APP ASNS CAV3 CD36 DLL1 EIF2AK3 GAPDH GATM GNMT KRAS MAP2K6 MAT1A MTHFD2 MUSK MYOZ2 RPS7 SMTN SRC WIPI1
